Gene lists read by software from the paper's tables and supplementary files (Rummagene). Names were converted to human gene symbols, whatever the organism studied; row order is not kept.

Genes (20): AIF1, BCL11B, CDH5, CUX1, ETV2, FOXG1, GAPDH, GFAP, MME, NANOG, P2RY12, PECAM1, POU3F2, POU5F1, SATB2, SLC2A1, TBR1, TMEM119, TREM2, TTR
Column: ADVS-9999-e77668-s001.docx-1-Primer_Name

Paper: PMC13621534
